Paper: PMC11541041
Source: Rummagene, which extracts columns of genes from supplementary tables. Genes are given as human symbols even where the study used another organism, and not in the table's order.

Column: ab-24-0283-Supplementary-Table-2.pdf-0-Unnamed_0
Genes (35): ACVRL1 ADAMTS9 ADD2 AGTR2 AHSG APOH CD244 CD34 CD74 COL9A3 DLL4 DOCK10 DOK2 EPHA8 FMNL1 HOXA10 HOXA11 INPP5D ITGA4 JAML KITLG MADCAM1 MAS1 MEF2C NR0B1 NR5A1 RGCC RHBDD1 RHOBTB3 SRD5A2 STC1 TMEM119 VEGFC VSIG10L YBX3

Column: ab-24-0283-Supplementary-Table-2.pdf-1-FRMD5
Genes (30): ADGRA2 CARD10 CRABP1 CRABP2 ETS1 FGF2 ITGA2B LAMA1 LAMA4 LAMA5 MAP2K3 MEIOC MEOX2 MMRN2 MOV10L1 NFE2L2 NRP2 PAX6 PLXND1 REC8 RHOD RND2 ROBO4 SASH1 SERPINE2 SPATA13 TDRD9 TEK TMIGD1 WNT7A

Column: ab-24-0283-Supplementary-Table-3.pdf-0-Unnamed_0
Genes (37): ADGRG3 AGO4 AMOTL1 AMOTL2 BCAR1 BCL2L1 BMPR2 COL9A3 DOCK10 FGF1 GATA3 HOXA10 ITGB1BP1 LAMA1 LAMA3 LAMA4 NEXN NRP2 PAX6 PLXND1 PRKCA PTK2B RHOB RHOC RHOD RHOF RND2 RND3 ROBO4 SLK SRCIN1 TEK TMIGD1 TMSB4X VCL WNT7A ZC3H12A

Column: ab-24-0283-Supplementary-Table-3.pdf-1-HOXA11
Genes (39): ACTBL2 ACTC1 ACTG2 ADGRG1 ANXA5 CLEC14A CRHBP DRD4 EFNB2 EGR3 GNRH1 GREM1 HOXA9 INHBA KIT LRP2 MEF2C MIA3 MMRN2 MYH10 NASP NCOA1 NEXMIF NFE2L2 NR0B1 NRG3 NTN1 P2RY12 PATZ1 PDGFA PRKACA RHOBTB3 RRM1 SHTN1 SIX5 SOX9 TGFB2 TGFB3 YBX3

Column: ab-24-0283-Supplementary-Table-3.pdf-2-UMODL1
Genes (38): ARHGEF39 ATP8A1 CD274 CDH13 CSF1 CSF1R EDN1 FAM110C GRB7 GTSE1 HOMER3 IL1B ITGA5 LEF1 LGR6 LYN MAPK8 MCAM MIEN1 MYO1F NTRK3 ONECUT1 PDCD1LG2 PDGFB PDPN PIK3R1 PODXL PTP4A1 RIPOR1 SEMA3A SEMA3C SEMA3D SEMA3G SEMA6B SEMA6D SPHK1 TBX20 TGFBR2

Column: ab-24-0283-Supplementary-Table-3.pdf-3-VILL
Genes (33): ADAMTS1 ADD2 CD244 CD74 CYP26C1 DBH DHRS3 DOCK4 DOCK5 DOK2 EZH2 F11R FOXS1 GRB14 INPP5D IQGAP3 ITGA4 JAM2 JAML NKX2-3 NR4A3 PDE4B PDE4C PIK3CB SELPLG SLC7A10 TNFRSF10B VSIG10L VSIR WNT5B XBP1 ZNF536 ZNF703

Column: ab-24-0283-Supplementary-Table-5.pdf-0-Unnamed_0
Genes (34): ACVRL1 ADD2 ADGRA2 ADIPOQ AGTR2 ALDH1A1 ALDH1A2 ARX CD244 CD34 CD74 ESX1 ETS1 FGF1 GRB7 INPP5D ITGA2B ITGA4 JAM3 JAML KITLG MADCAM1 MEF2C NFE2L2 NR0B1 RBP1 RDH10 RDH16 RELN SALL1 SASH1 TEK VSIG10L WNT7A

Column: ab-24-0283-Supplementary-Table-5.pdf-1-RGCC
Genes (7): ADAMTS9 APOH DLL4 FGF2 FGFBP1 GATA2 RHOJ

Column: ab-24-0283-Supplementary-Table-6.pdf-0-Unnamed_0
Genes (39): ACAP3 ADGRL3 ASCL1 AUTS2 BARHL2 CCK CDK5R2 CELSR1 CHL1 DCDC2 DCLK1 DCX DNAAF4 DRGX ESX1 FEZF1 GATA3 GPM6A KIRREL3 LRP12 MAP1B MAPK8 MAPT MDGA1 MEF2C NR2F1 NR4A2 NTRK2 PAFAH1B1 PAX6 PCM1 PCNT PEX13 PHOX2B PRKACA RAPGEF2 SDCCAG8 SPOCK1 TBX20

Column: ab-24-0283-Supplementary-Table-6.pdf-1-TUBB2A
Genes (38): ADGRA2 ADNP2 AQP1 ARHGEF39 ATOH8 ATP8A1 BCAR1 BMPR2 BRINP1 BRINP3 CASS4 CD274 COL18A1 CSF1R DAPK3 FGF1 GJB3 HAND2 IREB2 KLF4 LYN NRP2 PCK1 PRKCA PTK2B RET RHOB RIPPLY3 SETX SMOC2 SOX9 STRA8 TBX1 WNT3 WNT7A WNT7B YES1 ZC3H12A

Column: ab-24-0283-Supplementary-Table-6.pdf-2-EDN1
Genes (38): CARMIL2 EGFR ELP1 FAM110C GRB7 GTSE1 HOMER3 IL1B ITGA5 LEF1 LGR6 MCAM MIEN1 MYO1F MYOC NEDD9 NTRK3 ONECUT1 PAK1 PDCD1LG2 PDGFA PDGFB PDPN PIK3R1 PIK3R3 PODXL RHOC RHOD RIPOR1 SEMA3C SEMA3D SEMA3E SEMA5B SEMA6B SEMA6C SEMA6D SPHK1 TGFB3

Column: ab-24-0283-Supplementary-Table-6.pdf-3-TGFBR2
Genes (39): ABI2 ADAMTS12 ADD2 ANXA6 CD244 CD74 CORO1C DBH F11R FOXS1 GDNF GRB14 INPP5D ISL1 ITGA4 JAM2 JAM3 JAML KITLG LAMA5 OVOL3 PDE4C PPIL2 SELPLG SLC7A10 SLC7A6 SNAI1 SOX10 TNFAIP6 TNFRSF10B TWIST2 VIL1 VILL VPREB3 VSIG10L VSIR WNT11 WNT5B ZNF703

Column: ab-24-0283-Supplementary-Table-6.pdf-4-ADGRG1
Genes (37): ASAP3 BAMBI CD63 CDH7 CLEC14A COL5A1 DGKZ ELMO1 ELMO3 EMP2 ENPEP EPHB3 FN1 GOLPH3 HOXA5 ITGB4 ITGB6 ITGB8 JUP LIMA1 MYO18A NANOS1 NOX1 NR6A1 PALLD PARP9 PIK3C2G PIK3CG PRAG1 PRKCZ PSTPIP2 PTPRF RASGEF1A RHBDF1 RPS6KB1 SH3BP1 SHROOM2

Column: ab-24-0283-Supplementary-Table-6.pdf-5-SIX2
Genes (39): ABHD2 ACVRL1 ARAP3 BCL2 CAMK2A CCL5 DLG5 DPEP1 DPYSL3 FLRT2 FUZ GTPBP4 HNF4A IGSF10 KANK1 KIF20B LDLRAD4 MCTP1 MIA3 MITF NAV3 OSBPL8 PTPRT SCAI SCRT2 SOX14 SRGAP3 ST14 STC1 SULF1 TBX5 TGFB2 THY1 TIE1 TMEFF2 TNFAIP3 UNC5D ZMYND8 ZRANB1

Column: ab-24-0283-Supplementary-Table-6.pdf-6-P2RY2
Genes (32): ADAM8 BCL2L1 BOLL CENPV CYP26C1 DHRS3 DND1 DRD4 DZIP1 EFNB2 EGR3 EZH2 GNA12 GREM1 MACF1 MMRN2 MOV10L1 MYH9 MYT1L NFE2L2 PRDM14 PRR5L PTK2 RFFL SDC4 SGPL1 TDRD1 TMSB4X VHL WASF2 WDPCP ZNF536

Column: ab-24-0283-Supplementary-Table-8.pdf-0-Unnamed_0
Genes (36): ACVRL1 ADORA2A ALDH1A2 BMP7 CCL26 CDH5 CGREF1 CLMN CTBP2 DLEC1 DLL1 DLL4 E2F7 FEZF2 FGF2 FGFRL1 FTH1 GDF11 HNF4A ING5 ITGA1 MAGI2 MYOG NPM1 PAX6 RERG SERPINE2 SFRP4 SFRP5 SPRY1 TBX5 TGFB3 TNS2 TP73 TSPAN32 ZNF503

Column: ab-24-0283-Supplementary-Table-8.pdf-1-HORMAD1
Genes (39): ACVRL1 AGTR2 APELA APLN APLNR BST1 CARD11 CD74 EGFL7 GATA2 GHSR GPR183 HES5 HORMAD2 IL7 ITGA4 KLHDC3 MARF1 MEF2C MORC4 NLRC3 NRARP NRP2 PDIK1L PLD6 POLD4 RAD21L1 REC8 RSPH1 SLC39A10 SLC39A5 SMC1B STRA8 SYCP3 TBX20 TDRD1 VEGFA VEGFC ZFPM2

Column: ab-24-0283-Supplementary-Table-8.pdf-2-TFRC
Genes (16): DCT DDR2 DISC1 IGF2 IHH IL23A IL6R MMP16 OTP SDC3 SLAMF1 SLAMF8 SOX10 STAT5A STC1 TMIGD2

Column: ab-24-0283-Supplementary-Table-9.pdf-0-Unnamed_0
Genes (40): ACKR1 ADCYAP1 ADM AGTR2 ALDH1A2 AREG ARNT2 BAMBI BCL2L1 CCNA2 CCNB1 CCNB3 CCND2 CCNE1 CCNE2 CCNF CCNJL CDCA7L CDKN1B CHRNA7 CNOT6L CNTF COX17 CRLF1 CSF1 CSF1R CSF3 DLL1 DOT1L DPP4 DRD3 EDN1 EDN2 EFNB2 EIF5A EREG ESM1 EZH2 F2 TSLIG3A

Column: ab-24-0283-Supplementary-Table-9.pdf-1-FAM98B
Genes (35): FBXO5 FGF1 FGF18 FGFR2 GDNF GLI1 GLP1R GLP2R GREM1 HBEGF HCK HCLS1 HES5 HIPK1 HTR1A ID4 IL34 ITGB1BP1 KIF20B KIT LEF1 LGALS3 LIF LYN MATK NOLC1 NOX1 NTRK2 NTRK3 OSMR OSR2 PDGFA PDGFB PGF POU3F2

Column: ab-24-0283-Supplementary-Table-9.pdf-2-PTGFR
Genes (43): BIRC5 BORA BRSK1 CDK1 CDKN2B CEP135 CEP192 CEP78 CHEK1 CIT CNTRL FBXL12 FBXL15 FBXL7 HAUS1 HAUS3 HAUS6 HAUS8 KAT14 KHDRBS1 LCMT1 PTK2 PTK2B RAB25 RHOG ROGDI RTKN2 RUNX2 S1PR3 SLC35F6 SPDYA SPHK1 SSBP4 STAT5A STOX1 STX3 TBX3 TFAP2B TGFB2 TGFB3 TNFRSF11A TTK XBP1

Column: ab-24-0283-Supplementary-Table-9.pdf-3-LOC101751348
Genes (40): ACVRL1 BCAT1 BMP6 BMPR2 BTG2 CAV2 CDH13 CUL4B DBF4 EGFL7 EGR3 F3 GATA2 GPR132 ID2 IL10 INHBA KDM2B MASTL MCM10 NASP NEDD1 NRARP NRP2 ORC1 ORC5 PAX6 PIAS1 PLCB1 PLK4 POLD4 PPP6C PRKCA RCC1 SPINT1 THBS4 TPD52L1 VEGFA VIP WEE1

Column: ab-24-0283-Supplementary-Table-9.pdf-4-TRIM71
Genes (35): ACVR2B ALKBH3 ANXA7 BMP4 C6orf89 CD74 CKS2 CLK1 CSPG4 CUZD1 DLX5 DTYMK E2F8 ECD ENPEP ENTPD5 FGF5 GLI2 GRHL2 HLCS HOXB4 INPP5D IRF2 LRP2 NR4A3 RAD23A RC3H1 SACK1A SACK1B SACK1D SERPINB5 SIX5 SLC6A4 TACSTD2 TNFRSF21

Column: ab-24-0283-Supplementary-Table-9.pdf-5-LY6E
Genes (38): ARX BCL6 CDCA7 DBH FA2H FES FZD5 IER5 JUP KLF4 MELK MITF MXD1 MYH10 NAA60 NDRG1 NKX2-3 NUAK1 OGFOD1 PDK1 PDXK PICALM PIM1 PLCE1 POLA1 POLR3G PRMT5 RHBDF1 SBDS SDCBP2 SH2D2A TCF7L2 TOP2A TSPAN1 USP13 USP28 WNT2B XRCC5

Column: ab-24-0283-Supplementary-Table-9.pdf-6-PLCD1
Genes (35): AKR1E2 BLM C1QL4 CCL5 CCR2 CFLAR FTH1 HEY2 IFT88 IL6 MEF2C NLRC3 PCNT PEX2 PTGS2 RIPK3 S100A11 SAT1 SGK2 SIX3 SLA SOD2 STAT6 SYK TBX20 TBX5 TCF7 TCFL5 TMIGD1 TNC TNFAIP3 TNK2 TP53INP1 ZFPM2 ZNF503

Column: ab-24-0283-Supplementary-Table-9.pdf-7-GPC3
Genes (7): IFT172 IFT74 IFT80 MTSS1 RUNX3 SOX2 SOX9
